Gene lists read by software from the paper's tables and supplementary files (Rummagene). Names were converted to human gene symbols, whatever the organism studied; row order is not kept.

Genes (17): CARD11, ARPIN, ACTN4, C5AR1, AKT2, ACTG1, C3, CAMP, CCDC25, CAT, C3AR1, ACTN1, AZU1, AKT1, CASP1, ATG7, ACTB
Column: 41598_2024_54888_MOESM1_ESM.pdf-0-Unnamed_0

Genes (17): CCL4, CLEC6A, CTSC, CTSG, CEBPB, CD44, CCL3, CCL2, CXCL1, CD274, CD177, CCL5, CLEC4E, CXCL2, CSF3, CLEC7A, CFTR
Column: 41598_2024_54888_MOESM1_ESM.pdf-0-Unnamed_1

Genes (17): CXCR4, HIF1A, FCGR2B, ENTPD4, FCAR, ENO1, GSDMD, F2RL2, CYBB, ELANE, GPBAR1, FGL2, DNAJB1, F3, DNASE1, H2AX, DEFA3
Column: 41598_2024_54888_MOESM1_ESM.pdf-0-Unnamed_2

Genes (16): MNDA, NOX4, NFKBIA, NFE2L2, ORAI1, MMP9, NFIL3, MYH9, MTOR, PARVB, NLRP3, P2RX1, PADI4, MYD88, OPA1, MPO
Column: 41598_2024_54888_MOESM1_ESM.pdf-0-Unnamed_3

Genes (17): PTAFR, S1PR2, PRTN3, RIPK3, RIPK1, SELP, SELPLG, PKM, PROCR, SGK1, PF4, S100A8, SIGLEC14, PIK3CA, S100A12, S100A9, SOCS3
Column: 41598_2024_54888_MOESM1_ESM.pdf-0-Unnamed_4

Genes (16): SYK, TIMP1, WASL, TNFAIP3, SRC, TKT, TLR2, TNF, SPP1, STAT3, TLR8, TLR7, TLR4, TICAM1, TLR9, SUCNR1
Column: 41598_2024_54888_MOESM1_ESM.pdf-0-Unnamed_5

Genes (5): CTSS, GBP5, CLEC4E, OR2I1, CXCL10
Column: 41598_2024_54888_MOESM1_ESM.pdf-1-CCL4

Genes (6): GBP1, ETV7, APOL6, CXCR6, IFIH1, CLEC7A
Column: 41598_2024_54888_MOESM1_ESM.pdf-1-CD274

Genes (6): BCL2A1, SOD2, LAMP3, SAMD9L, STAT1, BATF2
Column: 41598_2024_54888_MOESM1_ESM.pdf-1-GBP4

Genes (6): CGAS, C1S, HLA-B, WARS1, IFNG, PARP14
Column: 41598_2024_54888_MOESM1_ESM.pdf-1-DRAM1

Genes (6): HLA-A, MICB, USP18, BMAL2, CCL18, CXCL13
Column: 41598_2024_54888_MOESM1_ESM.pdf-1-HCP5

Genes (6): MOXD1, EGFL6, SPIB, HFE, IKZF3, SEL1L3
Column: 41598_2024_54888_MOESM1_ESM.pdf-1-CCL7

Paper: PMC10879157
